Paper: PMC8243612
Gene lists read by software from the paper's tables and supplementary files (Rummagene). Names were converted to human gene symbols, whatever the organism studied; row order is not kept.

Column: 12893_2021_1298_MOESM5_ESM.xlsx-the_acute_wound_phase-node1
Caption: to reflect the relationship between terms where there was a similarity in related genes [1**5**]  Additional file 5. STRING data for PPI network in each phase
Genes (40): ACER1, ALOX12, ALOXE3, BNIPL, CD207, CDHR1, CLCA4, DCT, EPPK1, FCGBP, FGFR3, FOS, GAN, GATA3, HLA-DQB2, IL20RB, IL38, KLF5, KPLCE, KRT2, LAMB4, LCE2B, LONRF1, LYPD6B, MLANA, PLAAT1, PLD1, PMEL, SCEL, SERPINA12, SOX6, SP8, STARD5, TGM3, TNFRSF19, TNNT1, TYRP1, UBR4, WNT2B, WNT4

Column: 12893_2021_1298_MOESM5_ESM.xlsx-the_acute_wound_phase-node2
Caption: to reflect the relationship between terms where there was a similarity in related genes [1**5**]  Additional file 5. STRING data for PPI network in each phase
Genes (37): AADACL2, ACER1, CCL27, CD1A, CLCA4, DCT, DSC1, FGFR3, FOS, FOXN1, GATA3, HLA-DQB2, IL22RA1, KLC3, KPLCE, KRT2, KRT78, LCE1B, LONRF1, LY6G6C, MLANA, PLA2G3, PLD1, POU2F3, RAPGEF4, RARA, RORA, SCEL, SERPINA12, STAR, TNNI2, TPRG1, TYR, TYRP1, UBR4, WNT16, WNT4

Column: 12893_2021_1298_MOESM5_ESM.xlsx-the_inflammatory_phase-node1
Caption: to reflect the relationship between terms where there was a similarity in related genes [1**5**]  Additional file 5. STRING data for PPI network in each phase
Genes (169): ADAM12, ADORA3, AIM2, ALOXE3, ARHGEF26, AURKA, BCAT1, BCL2A1, BIRC5, BTC, BUB1, BUB1B, C1QB, C5AR1, CCL18, CCL27, CCL4, CCL8, CCNA1, CCNA2, CCNB1, CCR1, CD14, CD1A, CD207, CD274, CD300LF, CD53, CDC20, CDK1, CDKN3, CENPE, CEP55, CFB, CH25H, CHEK1, CHL1, CKS2, CLIC4, COL4A1, CR1, CTSB, CXCL1, CXCL10, CXCL13, CXCL2, CXCL3, CXCL5, CYBB, CYP19A1, DAB2, DCT, DEPDC1, DLG2, DLGAP5, DSC1, DSC2, EPHB1, EPSTI1, ETS1, FAM20A, FBXW7, FCER1G, FCGR2A, FCN1, FGFR3, FNDC3B, FOXM1, FPR1, FPR3, GAN, GATA3, GBP1, GLIPR1, GLUL, GPR65, GREM1, HAVCR2, HLA-DQB2, HMMR, IGSF6, IL1A, IL1B, IL37, IL38, IL6, IL7R, KIF14, KIF20A, KIF23, KIF4A, KLF4, KLK6, KMO, KPLCE, LAMB4, LCE1B, LCE2B, LCN2, LILRB2, LIPG, LONRF1, LYPD6B, MELK, MKI67, MLANA, MME, MMP1, MMP10, MMP12, MMP3, MMP9, MS4A4A, MS4A6A, MS4A7, NCAPG, NDC80, NUF2, OCA2, PBK, PCSK1, PI3, PLAAT1, PLAC8, PLAUR, PMEL, POU2F3, PPBP, PRR11, PTHLH, PTX3, RAPGEF4, RGS18, RNASE2, RRM2, S100A7A, S100A8, S100A9, SAMD9, SELL, SERPINA12, SERPINB1, SERPINB3, SERPINB4, SERPINE1, SHCBP1, SLC46A2, SOCS3, SOX6, SP8, SPC25, SPP1, SRGN, STEAP1B, TCN1, TDO2, TFEC, THY1, TIMP1, TLR2, TNFAIP6, TYMP, TYMS, TYRP1, UBE2C, UHRF1, UPP1, WNT2B, ZBTB16

Column: 12893_2021_1298_MOESM5_ESM.xlsx-the_inflammatory_phase-node2
Caption: to reflect the relationship between terms where there was a similarity in related genes [1**5**]  Additional file 5. STRING data for PPI network in each phase
Genes (164): AADAC, AADACL2, ADAM12, ADAM19, ADORA3, AIM2, APOBEC3B, AURKA, BCL2A1, BIRC5, BTBD16, BUB1, BUB1B, C1QB, C5AR1, CCL27, CCL8, CCNA1, CCNA2, CCNB1, CCR1, CD14, CD1A, CD274, CD53, CDC20, CDK1, CDKN3, CENPE, CEP55, CHEK1, CHL1, CKS2, CLC, CLEC2B, CR1, CTSB, CTSC, CXCL1, CXCL10, CXCL13, CXCL2, CXCL3, CXCL5, CXCL6, CYBB, CYP19A1, DAB2, DCT, DEPDC1, DLGAP5, DSC1, EGR3, EPHB1, EPSTI1, ETS1, FAP, FBXW7, FCER1G, FCGR2A, FCN1, FGFR3, FOXM1, FPR1, FPR3, GATA3, GBP1, GLIPR1, GLUL, GPR65, GPRC5A, HAS3, HAVCR2, HLA-DQB2, HMMR, HMOX1, IGSF6, IL1A, IL1B, IL37, IL38, IL6, IL7R, INHBA, KIF14, KIF20A, KIF23, KIF4A, KLF4, KLK6, KMO, KPLCE, KRT2, KYNU, LCE1B, LCN2, LILRB2, LONRF1, LTF, MELK, MKI67, MLANA, MMP1, MMP10, MMP12, MMP3, MMP9, MS4A4A, MS4A6A, MS4A6E, MS4A7, NCAPG, NDC80, NUF2, OCA2, PBK, PI15, PI3, PLAUR, PLEK, POU2F3, PPBP, PRR11, PTX3, RAPGEF4, RGS18, RNASE2, RORA, RRM2, S100A8, S100A9, SCG5, SELL, SERPINA12, SERPINB3, SERPINB4, SERPINE1, SHCBP1, SLC14A1, SLC2A3, SLURP1, SOCS3, SOX6, SPC25, SPINK6, SPP1, SRGN, ST8SIA4, STEAP1, STEAP4, TCN1, TFEC, THY1, TIMP1, TLR2, TNFAIP6, TRIP13, TYMS, TYR, TYRP1, UBE2C, UPP1, WNT16, ZBTB16

Column: 12893_2021_1298_MOESM5_ESM.xlsx-the_remodeling_phase-node1
Caption: to reflect the relationship between terms where there was a similarity in related genes [1**5**]  Additional file 5. STRING data for PPI network in each phase
Genes (70): ABCG4, ADAMTS14, ADAMTS9, ANGPT2, APLNR, ARHGAP28, C2, CCL11, CCL3L3, CCN4, CD19, CDH11, CHN1, CLEC4C, COL4A1, COL4A2, COL5A1, COL5A2, COL6A1, CPXM1, CTNNBIP1, CXCL13, CXCR6, F2RL2, FABP7, FAM20A, FASLG, FBN2, FMO1, FN1, FZD2, GATM, GPR18, HES5, KIAA0319, KIF1A, LCTL, LEFTY1, LEPR, LY86, LYPD1, MAPT, MDK, MFAP2, MME, MMP1, MMP13, MYBPC1, MYL3, NID1, NOX4, OAS2, OLFML2B, P4HA3, PCSK5, PDLIM7, PLXDC1, RTN4RL1, SAMD9, SGCD, SIM1, SPON1, THBS1, THY1, TNFRSF19, TPD52, TYMP, WNT5A, WNT7B, ZNF469

Column: 12893_2021_1298_MOESM5_ESM.xlsx-the_remodeling_phase-node2
Caption: to reflect the relationship between terms where there was a similarity in related genes [1**5**]  Additional file 5. STRING data for PPI network in each phase
Genes (70): ADAM19, ADAMTS14, ADAMTS2, ADAMTS9, ANGPT2, BRSK1, CCL11, CCL27, CCN4, CD19, CDH11, COL22A1, COL4A1, COL4A2, COL5A1, COL5A2, COL6A1, CXCL13, CXCR6, CYP3A5, ENPEP, EPSTI1, F2RL3, FABP7, FAP, FASLG, FBN2, FKBP10, FN1, FZD2, GLT8D2, GPR18, GZMB, HMCN1, HSD11B1, KIAA0319, KIF26B, KLK1, KLK3, LEPR, LY96, MAPT, MDK, MFAP2, MME, MMP1, MMP11, MMP13, MYL3, NID1, NID2, NOX4, NRTN, OAS2, OLFML2B, PCSK1, PDLIM7, PLLP, PXDN, RORA, RTN4RL1, SGCD, SLC32A1, TGFB3, THBS1, THY1, TIMD4, TNC, TUBB3, WNT5A
